Source: Rummagene, which extracts columns of genes from supplementary tables. Genes are given as human symbols even where the study used another organism, and not in the table's order.

Genes (10): CAT, FBN2, GAA, GCA, GGT1, GUCY2C, ITGA2B, SERPINA1, TBX1, TGM2
Column: 12864_2025_Article_12424.nxml-Table_1-Anti_codon

Paper: PMC12801556
